Source: Rummagene, which extracts columns of genes from supplementary tables. Genes are given as human symbols even where the study used another organism, and not in the table's order.

Genes (5): HDAC10, HDAC5, SIRT3, SIRT5, SIRT6
Column: fmolb-09-933788.nxml--Gene
Caption: protein Sec61 subunit alpha isoform 2, and SUGP2 (SURP and G-patch domain-containing protein 2) (**Table 5**)  Fold changes (FC) and p values for the five genes found to be differentially expressed and differentially occupied by SIRT6 in iPSC-neurons from people with FRDA with the CT SIRT6 genotype vs. the TT SIRT6 genotypeSUGP2ETV7IGF2BP2SEC61A2KHSRP

Genes (5): ETV7, IGF2BP2, KHSRP, SEC61A2, SUGP2
Column: fmolb-09-933788.nxml--Symbol

Paper: PMC9483148
